Paper: PMC3113784
Gene lists read by software from the paper's tables and supplementary files (Rummagene). Names were converted to human gene symbols, whatever the organism studied; row order is not kept.

Column: 1471-2164-12-212.nxml--Symbol
Caption: the interaction of age and cell types, as shown in Figure 5C and Table **10**  Age-regulated adipocyte gene expressionSymbolTRIB2TNFαIRS2EIF2AK3PTGS2PPARGC1αIL1βFN1PARP2CCND1INSIG1FGF10DDIT3C3PNPLA2ABHD5GPR109ARARαRETNLαARL4AEIF4EBP2LAMA4C/EBPαFABP4ARLEPIL6
Genes (17): ADIPOQ, IRS2, LIPE, UCP2, PTPN11, FOXO1, FABP4, IL6, PLIN3, LEPR, CD36, CFD, SERPINE1, ADIPOR2, SOD2, SLC2A4, GPX1

Column: 1471-2164-12-212.nxml--Unnamed_0
Genes (21): PTGS2, TRIB2, CCND1, DDIT3, LEP, ARL4A, PARP2, IRS2, LAMA4, FN1, EIF2AK3, PNPLA2, FABP4, IL6, FGF10, ABHD5, HCAR2, INSIG1, AR, EIF4EBP2, C3
